Paper: PMC8971511 (part 1 of 6)
Source: Rummagene, which extracts columns of genes from supplementary tables. Genes are given as human symbols even where the study used another organism, and not in the table's order.

Column: 41392_2022_905_MOESM14_ESM.xlsx-Sheet1-Gene_symbol
Caption: was highly accumulated in the nuclei of cancer tissues compared to adjacent tissues (Fig. **1**)  Supplementary Table 1 SILAC
Genes (28): POTEE HNRNPK HNRNPL STK38 EEF2 EIF4B DPY19L1 PRMT5 PABPC4 ALYREF MOB2 PABPC1 EEF1G TUBA1B DDX5 DDX3X ACTG1 WDR77 TUBB3 CAP1 TUBB4A EIF4A2 HNRNPA1 ACTA1 FUS ESR1 TUT1 ACTB

Column: 41392_2022_905_MOESM17_ESM.xlsx-Sheet1-IgG-gene_short_name
Caption: we performed RNA-seq to identify the mRNA splicing events affected by AURKA knockdown in NCI-H**4**  Supplementary Table 4 AURKA-RIP-seq
Genes (2175): LHPP DAP3 PPARD PCNX3 RNF40 RPL22L1 NDUFS4 PSMD12 STX10 ASPHD1 CD82 NPW STAMBP BRD7 HNRNPAB LITAF EIF3M MRPL23 ARPC4 HMGN4 FMC1-LUC7L2 HSD17B7 GPS1 NACC1 ARAP1 PLEK2 PPDPF TM7SF3 CDC42BPG ANAPC7 RGL3 HEXIM1 STAT2 ATIC PGM3 SYNGR1 PTGES3 REPIN1 ALCAM SAE1 RSRP1 ATG12 OCIAD1 CENPT PSPC1 ST3GAL1 NCKIPSD RHOT2 AGO2 XRCC1 ARF5 PCNX1 DNAJB6 SEMA3F WASF2 MTFR1L CHD8 ETHE1 MAP4K5 RANBP1 DMTN MGAT1 VPS26A UBALD2 PTPRA FABP5 CKS1B FAM50A TNK2 NELFCD MYL6B USP3 PRPF3 CD2BP2 PDCD7 ANO8 NCOA4 UQCR10 FBL ASXL1 ABCD4 OAT PCGF3 UBXN6 INPPL1 NAT9 PITPNB DPM3 CD68 TWSG1 ASAP1 AP1G1 TACC3 ATP5PD TTLL12 LIMK1 TM9SF3 H1-10 SNAI1 PKN2 SMG6 ANO9 C20orf96 GRAMD4 MBD6 ZNF217 CYP2S1 TMEM263 RBM5 PSME1 SEZ6L2 CHMP2B CDC6 SHMT2 ATF7IP PTPRU LPAR2 ACTR5 CREBZF PDGFA LYPLA1 NF1 BAK1 GALNT3 AGPAT2 NEDD8 SLC17A9 BCAS4 NPIPB4 S100A16 PFDN5 TK1 NDC80 FARSA HOOK1 CYFIP1 EIF2S2 PCYT1A ADRM1 TYMS PTPRH ITM2C TPD52 CLPTM1 NCSTN FBXL19 RPL10A SULT4A1 CHPF HNRNPH3 PTTG1IP LYAR BCAP31 CYTH1 NEDD1 STRADA AKIRIN1 NBL1 PSMA7 CDC42 STX3 MRPL41 MAP2K1 GGA2 DDRGK1 COX7A2 DNAJA3 TUSC2 KLF13 GRK6 CDKN1B TOB2 KNOP1 ANKRD6 MEF2C CEP250 SYNE2 GPBP1 PAPOLA INTS13 TBC1D1 CASP7 TCF25 RNPS1 FYN SYNGR2 USP48 GRB7 CHID1 NUFIP2 KRR1 BNIP3 KCNK6 ZC3H14 RMDN1 FAM177A1 ACTR2 TLE2 KLHL17 VPS37A PLCD3 NDUFB10 PPP4R2 MFSD11 CDV3 EIF6 COPS7B SAXO4 RPL14 SELENOM PHB1 EIF3I SELENOI TMEM59 CDIPT MAGEA2B UNC45A PFDN6 MRPS5 RPS28 SNAPC2 POLR3D UBE2E3 ACSL1 XPO6 TSPO FBXW5 BEX3 DCXR ACAP1 LTB4R EXOC4 CRELD2 IGSF8 RAB2A EIF5 RAC1 FBXW2 TXN2 UGCG LIMD1 CBX1 ACAA1 ANKRD17 CCDC57 GAS2L3 DDHD2 GNAI1 SNRPB ANXA3 GALNT2 BCLAF1 MAD2L2 RFNG CNBP SLC39A1 IRF9 TOMM6 FKBP4 AKR1A1 SOD1 AK2 PRCP UBR7 METTL5 TMUB1 RNF187 STRAP ZFAND2B RPL7L1 CCNE1 KLHL24 MCAM PSMB5 NFRKB DOCK1 RIOK3 SHFL PTP4A2 SRSF3 ETV6 PPP1CA TOR4A MLF2 USF2 XYLT2 PDAP1 CDK4 CACUL1 ISYNA1 DYNLT1 NPLOC4 PRR11 CFAP20 ARPC2 ADGRG6 MED20 BAZ1B TAF7 S100A11 ERC1 ELP5 PAK2 DALRD3 RO60 CYRIB RBM12 GPR137 SLX9 BNIP3L PARK7 AMD1 KAT5 TSPYL2 DPY19L4 MTCH2 DCAF13 SRP14 CAMK2D GPR108 PFN2 RAD21 GPX1 KIAA0930 DIP2C CNN2 ACSL4 ATP5MC1 KLF16 ATXN7L3 C3orf52 IRF7 ZNF664 NGDN MNX1 VASP BCAN LTA4H ITPK1 EZH1 KDM2A PPP1R13L BAIAP2 BMS1 SLC25A36 INSIG1 RABAC1 GRINA PSMD6 RDH13 ACOT7 MRPL20 ZBTB21 CYC1 ATG9A SYNCRIP CCT7 PRPF40A SERINC2 FRMD8 CDK10 RPL23 ULK3 LRCH4 NUMB VAMP2 HOOK2 SLC31A1 YWHAH MIA3 BCAS3 CEP128 LRRC59 NUP205 TMEM258 UGP2 NDUFS5 CAPZB FUBP3 UBE2S DDX23 IST1 IFNGR1 TRAPPC2L CHEK1 PSMC3 CDC42EP4 PDIA5 DNAJA2 GALNS IMPDH1 MRPL12 MDH2 STARD10 PITX1 MRPL52 ZC3H15 FAM89B BSDC1 LTAP1 SRPRA UQCRC2 CDR2 GADD45GIP1 TIMELESS LAGE3 RABL6 F11R TSC22D2 SLC39A14 MAVS TGFBR1 RSAD1 CD47 PNPLA8 FSCN1 RBIS TNFAIP8 PIP4P1 SCARB1 EPB41L1 PCYOX1 SCRN1 DDB2 APBB2 CARMIL1 DNAAF5 MAD1L1 NME2 MYL12B SNRPA1 CEP104 CFL1 ZNF148 PRKACA SOCS1 RPL22 CNOT6L EPN1 SSR3 LSM4 FAM117A DDX42 CKS2 EIF4E2 CCNA2 SGSM2 TJAP1 USP39 GTF2H2 SUMO1 NDUFS3 MBD1 DPP7 TNFRSF10D PI4KB HNRNPF PAXX MICOS10-NBL1 MYRF NOL11 YIF1A TOR1AIP2 SULT1A3 H2AC6 IMPACT PLAUR WRNIP1 LIPG DOCK6 PDXP HMGN1 MAP7 PRPSAP1 SPTLC1 PDK1 GNAI2 STK35 RDH11 EMP3 CTNNBL1 PPM1G TACC1 CAST SLIRP ZFTRAF1 BBC3 ADAP1 POLR2F EDC4 CBX8 ATP6V1F FOXN3 DNAJA1 DYNLL2 RPLP1 ATP6V0A1 DCTD SINHCAF TMEM54 PHRF1 RAB7A CCT6A DMTF1 ARHGEF35 C19orf53 RPL36A FKBP9 ZBTB5 DNAJC2 SPINT2 ABHD3 GDI2 TP53I11 PTP4A1 MSLN ATXN10 THUMPD3 SPATA20 EXO1 SEC63 RPH3AL KDM6A RPE DAG1 PRXL2B BTAF1 PPP4C RECQL4 H2AC12 UBE2V2 RBM6 PTTG1 RBFOX2 MIGA2 RXRB PRSS22 AURKA BICD1 DHCR24 TXNL4A SPRED2 NEK6 SERPINH1 MED21 UBE2I MISP FIGNL1 BOLA2B MZT2A TRPT1 PIGN FGFR4 RUFY3 ABCF1 ADISSP RNPEP ZBTB17 USP33 ZNF410 FLCN ATP5MC3 HEATR5A MICB AFF4 PDIA3 OSGEP PCMT1 NME1 VPS37B WBP2 HLA-F TRIQK EME1 CCDC85B USF1 PSMD9 DNASE2 HAPLN3 NARS1 TPM4 IDH3G FXR2 STON2 FGD6 BTBD2 HPCAL1 WLS WNT7B ZBTB25 PET100 PPM1D SEH1L TCIRG1 SNX12 HSDL1 OSMR NACA TAOK1 TMEM219 POLR1C ZNF503 HSPH1 ENTREP3 QKI SDR39U1 RAB26 GAK B4GALT3 NT5C ARF4 DAD1 FBXO2 HMGN2 RNF34 SHKBP1 RAB5C CREBRF CLASRP DNAJB11 FCHSD1 NAXE OGDH TM7SF2 SNX5 RCN2 SRPK2 UBA5 ACTR3 PODXL ELL2 CPE PSME2 FAM219B ERI1 ENGASE PSMB1 MXRA7 AHDC1 SLC39A10 PGRMC1 METTL17 SNX14 CIAPIN1 PSMB3 MCRS1 LIPT2 EMD SREK1 CEP170 B2M NIPSNAP1 ISOC1 MCM5 RAB1B KLHL21 ARPC5 EIF3J STAT3 DCAF1 USP14 TMEM123 ANAPC11 S100A6 STK32C MEAK7 KHNYN BAG3 RPUSD1 ISG15 GNAQ PRP4K ADCY3 SPRING1 NELFA MARCKSL1 TGFB1 LAPTM4B CMPK1 NCAPH CAPG LIMS1 MAP2K7 MAPK6 PSMC4 CDK18 RPA2 BUB3 VDAC3 ZNF678 KPNA1 TPBG IMP3 ARFGEF1 NHSL3 PSMF1 SSU72 SLTM TRAPPC4 UBALD1 SELENOH PLS1 VPS4A MLXIP SAP18 WWC2 CMTM8 EEF1AKMT2 DYNC2I1 ZFAND3 CDK9 PLBD2 ECPAS GABBR1 CAP1 USP19 RPS10-NUDT3 SOCS6 FA2H IRF2BPL B3GNT3 SGSM3 COLGALT1 NDEL1 AXL CAPRIN2 MAP3K4 SLC25A1 PACS1 CSRP2 DBI CMTM6 GOT1 NDUFA1 NDUFC2 LAMB1 PPT2 TMEM184B FBXW11 PPP1R18 SLC29A4 ERF RAB8B SLC27A1 LMAN2 TFDP1 AGAP3 HBS1L PDPK1 BCL2L2 C5orf24 DYRK2 AFMID DCAF8 MSI1 COX8A TECR MRFAP1 MEST TMED9 BRD3 CHMP2A ULK1 ZFAND6 PSIP1 GRB2 PHKG2 SLC38A12 SULF2 H2AZ2 ATXN7 PPP2R2A TAGLN2 FKBP2 PAQR5 UBA6 CHMP4B CENATAC HMGN5 GPRC5C MRPS26 COASY DCAF7 MTMR4 GDA CRYZL1 ST13 UBE2G2 RPS29 ARF6 CCDC50 KMT5A CHMP5 M6PR MYL12A DYNC1I2 RNF10 TRA2A TNFAIP3 CAV1 ANKRD54 MCTP2 PAFAH1B1 PPP2CB MINK1 NAB2 JOSD1 MLXIPL SNRPA RPS13 TFE3 RASSF3 MLPH PYGL CS USP7 ZDHHC20 REEP4 POU2F1 CARD19 PTAR1 ATP5F1D SDHC KCTD5 ITM2B MOV10 ZNF598 CLEC16A SSBP4 EIF3G ANXA11 AMFR MAN2B1 TNNI3 ECT2 HK2 FHL2 PSMA1 ZNF687 RAB18 LRP10 CDKN2B VOPP1 SNAPC5 RRM2 APMAP EI24 MMP15 C11orf58 SRSF4 KIF1B IMPA1 CORO1C VDAC2 TFDP2 CD164 MAZ RAD51B PRDX3 ARHGEF10 FAM32A PSMD8 IMPA2 COX7A2L UFD1 WSB1 CARD10 VAPA ATP6V0C SLC22A31 RPS27 TCAF1 MCM4 ERFE KLF11 RHOBTB3 BAX GNB2 PHLDB2 KNL1 UVRAG WBP1 KLK8 SMIM14 EDEM1 ABR NDUFV1 RPTOR NDUFS7 TNIP2 AEBP2 PRKAR2A H4C3 MARVELD1 MYBL2 NAA38 TRIM72 CCDC82 RNF126 RAB35 RIC1 MKNK1 ZNF526 NDUFA12 NXN RPL23A BCOR TMEM205 NBEAL2 RHBDF1 FAM220A MAFF ELOC PALM2AKAP2 PPP2R1A IP6K2 ETF1 SUMF2 SCAF11 EIF2S3 RRAS2 UQCR11 CIZ1 L1CAM NLGN2 PRPS2 SHTN1 SMC3 CNOT3 BRK1 XAB2 STX6 ARHGAP4 CDK11A ATF4 INAFM1 ANP32A POLDIP3 CABIN1 PPP1CC B3GNT5 DHX16 CLTB RAD9A C1orf122 CORO6 RAD23A KLC1 LATS2 EOLA2 NDUFS2 ARHGEF10L PISD SFXN3 CTNNB1 EIF3A HMGCS1 JKAMP HDDC2 TLK2 ARMH3 DTX2 FKBP1C PSMB7 MLEC PRR13 SP100 PCBP3 TSN PFDN2 VCF1 YWHAE SARAF UBE2L6 TBCEL GGA3 STARD3 CDA RAB25 UBE2R2 SLX1A ENO2 CTXN1 CCDC85C BORCS6 HMGCR OXSR1 CLK3 CETN3 PPP6R2 SBF1 CD109 OLA1 TRIM11 PSMA2 SEL1L3 SAFB2 GYS1 POLR2E TBC1D15 SLC39A6 SYCE1L PPIB GPS2 ECH1 DEF6 XPOT PTBP3 IMP4 TBCCD1 NQO2 PTPRE COG5 MBD3 SLC26A6 NOP2 RARA SRSF7 RPS19BP1 EMC4 DYNC1LI2 DYNLRB1 ATP5IF1 CTSD OPA1 USP36 CAPZA1 HID1 S100PBP TMEM161A NDE1 KCNK1 VEZF1 NAA25 UGDH FAM114A1 SLC25A28 SDF4 CCDC14 GMPPA NPIPB3 ZNF655 H3C10 UBFD1 TM9SF4 CSNK2A2 DPM1 MACROH2A1 RAD52 STXBP1 STX1A REX1BD PCLAF IER5 SLC6A8 PDXDC1 NKIRAS2 SAV1 SLC4A2 NDUFS8 MPG CYB5R3 USP40 ATXN3 NDUFA3 PIK3C3 EIF2AK1 EFHD2 COPS6 RIPOR1 DDA1 SLC25A5 PSMC6 ACP1 PCYT2 RPAP1 SLC16A5 MAPKAPK2 CSTB MT2A MYO1B RASSF7 H2AC18 DDX17 NCBP2 RAB14 CEP57L1 NHERF1 GUK1 CPNE7 CIAO1 CDK2AP2 COPE TNXB ARRDC4 WDR45 GJB3 EXOSC10 GOSR2 XPO7 SH2B3 PRDX1 RTN3 PHLDA3 PPFIA1 CALM2 KCNQ2 MPZL1 TMEM59L MRPS15 PCNP TIMM17A INO80E HTATSF1 ZNF581 RBMX OCIAD2 CLU MAX JOSD2 CEP112 TAF6 RNH1 SSB TMA16 ARTN KLF5 NOP58 GSS EIF4EBP1 PPFIBP2 AUH BBLN CASTOR2 TTC14 RBM4 MRPL34 WNK1 AJUBA SLC2A4RG ANGPTL4 CALM1 SLU7 ARHGAP11B PANK3 BIRC2 SNRPD2 ATP5MF CHP1 SERPINE1 EFCAB14 TSLIG3C ISCA2 DGUOK H2BC17 HEBP2 GORASP1 PTPN1 DOT1L NICOL1 ERGIC1 H2AC21 SLC35A2 MYH10 TRABD ZNF638 CNIH1 CALB2 KCMF1 EPB41L2 HYOU1 POLR3G SGTA TBCD DIRAS1 API5 SDHB SCRIB BAG4 HERC3 EPS8L2 ERH SEC61G CAPNS1 ARHGAP18 TADA3 CDK2AP1 ATP6AP1 TC2N TRA2B KPNA4 CPA4 ZNF511 EML3 GAMT METAP1 DKC1 ANKHD1 COX20 BLOC1S1 UTRN BST2 SLC25A51 ENTR1 CACYBP SNRPE U2AF1 PAIP2 DDR1 UBE2K PNP SLC9A7 PEA15 BLCAP UBP1 NSD3 YWHAQ YY1 MRTFB SAMD1 PLEKHG6 CNNM2 HMG20B NDUFB9 TENT5A VPS51 SNF8 C5orf22 ATG4B KLF10 LPP SEC24B DNPEP ZMYM3 FBXO7 GTF3C3 ADH5 RAI1 MTHFD1 NFKBIB TMEM44 LRP6 LSS SMG5 CDKN2A ANKRD12 ZBTB1 STK11 EMSY NDUFB2 UNC5B VPS4B ZNF397 VGLL4 RPAIN SORBS3 VTI1B FOSL2 APAF1 TRNP1 MCM7 YIF1B DUS1L NSF H2BC21 LAMTOR5 WWTR1 CNOT2 ACACA PPM1K IREB2 DHCR7 TP53I13 CTNNBIP1 TOMM34 BMP1 DPCD ALDOC GSDMB GTPBP3 PFKL IL6ST SELENOW CDKN1C MSH5 CCT8 CORO1B CLK1 CRIM1 RTF2 MRPS34 IGFBP2 THOC2 LTBP3 EXT2 SNTB2 IWS1 CEP55 SNRPD3 PBRM1 ATP6V0B CHD3 SLC66A2 HELLS MT1X NFYC VCP XRN2 NTMT1 HK1 DNAJB2 ASAP3 SIN3A RARS1 ENSA HNRNPDL YY1AP1 LPCAT4 STMN1 SEMA6B TMEM106C RPL36AL FAM107B RPS21 SMIM29 CTDSP2 CHAF1A ATN1 C6orf89 UBE2B AURKAIP1 H2BC5 MFSD12 ATP5F1C HSPA1L SUB1 DMWD PLS3 ARHGEF16 ANP32E CNP ZNF710 RAP1GAP2 ETFB TM9SF1 BBX METRN PLSCR1 RAB6B ACTR1A BCKDK UQCC1 ZRANB2 SEC13 RAP1A MEIS3 TAF9 KDM5C PFKFB4 PARP6 MIMS1 COMMD1 MAPK3 EHBP1 IRF6 CXXC5 MED25 TUT4 CLDN12 UXS1 NDUFB7 CSNK1A1 NDUFB8 TIPARP SCP2 FNDC3B RHBDD1 CAMK2N1 ZFAND2A LDB1 ANKRD37 IDH2 UBAP2L H3C4 HMOX2 LRFN4 CEP350 TBCB PARP2 FBRSL1 RFC1 S100A4 GLTP UQCRB SCARB2 RER1 TOX2 PDCD6IP FNBP1 CCT4 MTPN RFFL NUP58 CYB5B DCAF11 BABAM1 RPS7 DENND2B ARPC1A SPECC1 NEK2 GSDMD HJURP MYDGF CTDNEP1 POFUT4 NR1D1 GDPD5 AGTRAP SRP72 TBC1D9B ALYREF H2AC19 CAPZA2 OAZ2 CERS5 TMEM132A UBL5 PPP5C SH3BP1 CORO7 TMX2 FANCI AKIRIN2 PIP5K1A LYPLA2 AP1S1 GOLM1 SF3B4 SYNJ2 ISCU TUFM TRIM8 SAT2 LETMD1 MIB2 FBXL6 ELOB PLEKHJ1 ZNF264 PLOD1 NDUFA13 DEDD2 PIM1 AURKB TIAM1 ETNK1 OAS3 TOMM7 RBM22 RIC8A HAGHL ARMCX3 FAR1 DDIT4 ZNF704 DDAH2 IFI30 PPP1R12C H2AC17 MDC1 PKMYT1 RCC1L PVR POP7 HMMR RACGAP1 HSPBP1 HILPDA PPP1R12A HRAS ATP1A3 RBM27 DDX46 GTF2I RBM17 TNNT1 XPNPEP1 CD320 SEMA4G TAP2 SERINC1 METTL26 SPCS2 SDF2L1 MZT2B SFPQ MSMO1 PGAP2 ZFAND1 TRIM14 PTCD3 SHISA5 POLR1D DHRS7 REEP5 RAB3IP GLUD1 UQCRQ SEPHS1 MRPL43 PLP2 RIN1 PSMD13 RBM34 DHX40 DARS1 KLC3 SCPEP1 OAZ1 LUC7L3 STK36 SRRM1 NUP214 PMPCA SBNO1 NPTN VDAC1 DBP SMC4 HYAL2 ATG101 LSM12 DBNDD1 CYBC1 IFIT2 CBFB PCF11 ATP5F1A ATF6B TINF2 DAGLB MRPL4 SEC14L1 CCDC186 ZNF385A FAM110C CALD1 MPI BRAT1 CNN3 PLXND1 TNIP1 ABCA7 PCNA CAPN2 EIF4ENIF1 RFWD3 POMK ZNRF1 VKORC1 YTHDC1 SEC11A SPCS1 SPRYD3 ZBED6 PRKCH SH2B2 SEC61A1 TCF20 DYNLL1 PABIR2 CRB3 MEMO1 CCNG2 SNX1 GID8 SYTL1 WIZ ATP1B3 ASL GPSM2 ATRX HCN2 ARFGAP2 MAN1B1 CYP26B1 PIP5KL1 LARP4 ARHGAP23 PLA2G6 PEBP1 RREB1 NOAZFP TRIM47 HOXA9 CLDN4 RICTOR ANP32B SIRT3 CHST15 PNRC2 RAC2 H2BC11 SLC44A2 RPL30 MRPL42 SQLE NGLY1 S100A10 CERS2 NHP2 GOLM2 NUCB2 FAM168B MAP3K6 SF3A1 TTC17 SLC26A11 PLXNA3 WWP1 PRDM2 COG4 HMGN3 CRTC2 FAM133B TWF1 BAG1 PPIF NAMPT TJP1 MAGEB2 COQ8B IL7 RNF44 IGSF3 FERMT2 ITGA7 PHPT1 PIH1D1 SUN1 BRD8 PPP1CB MSX1 GNA13 SENP3 STK38L TSEN54 MTHFR GIPC1 USP11 ZSCAN2 YKT6 SCRN2 TOLLIP ING5 THAP6 CCAR1 ZBTB7B MRPL10 SEC61A2 STARD3NL CFAP97 NGRN ARHGAP8 MOGS TRIM33 ZNF143 SRSF6 C12orf75 TMA7 RETREG2 CIAO2B UBE2D3 TSC22D3 YME1L1 IDI1 HDAC3 POLG H2BC15 ANKRD33B THOC5 C1GALT1 BACH1 KCNN4 SH3BGRL3 RAB11A FXYD5 KLHDC10 SIDT2 RSL1D1 APLP1 EIF2AK2 GTPBP2 HNRNPUL1 PHF1 LBR SGSH HBE1 HDGFL2 METAP2 COX5A MRPS23 METRNL SHLD2 ID2 PLD2 HAPSTR1 ARPC3 CXXC1 SERF2 EFNB1 TMEM39A FAM91A1 HBP1 IRAK1 NAP1L1 ATF3 NUP54 TTC7B TRAF4 RGS10 RNF31 CCNB1 B3GAT3 TMEM87A AP1S3 BIRC5 SEMA4D ANKZF1 SUGP1 DPF2 SEMA7A SPATS2 ESYT1 ERGIC3 DDX47 PLEKHA1 TXN SNX10 NARF SART1 MED10 ALDH18A1 RYK PES1 GFER ATP5PO FBXO11 MMP14 MANBAL VEGFA GABARAPL2 CDC34 SNRPG ZNF621 ANKLE2 CNOT8 RBM28 CD276 ERBIN PSMD11 AFG3L2 PSMC5 ARHGEF19 NFE2L2 OS9 EXOSC7 HLA-B NELFB LARP7 LYN MED22 P4HA1 SNRNP40 PPP4R3A CASP4 SH2D3A TTLL4 CDK6 PSMA4 GRAMD1A AP1G2 FKBP1A MICAL3 DNAJC7 MYC RBSN RPL34 CYB561 IDH3A ANAPC5 SSNA1 NAT14 PDCL GALE DNTTIP1 PAXBP1 MAPK13 TNFAIP2 SCOC CHTF18 FBXO22 DHX29 CHTF8 ZNF706 EXT1 HAUS4 TIMM50 FOXJ3 TRMT112 MDK TRAPPC1 NDUFB4 NOP10 MEAF6 CLIC1 DGKZ PDPR POMGNT1 STC2 LPAR3 NADK DGAT1 FANCA PSAT1 PBX2 NCOR1 ERAP2 CDK2 ZNF384 TTC19 RPSA2 C8orf58 CD99 MAL2 FOXP4 CBX3 CPSF1 SEC22C DOCK9 PSME3 TCP1 SELENOS EIF2A SP3 CRABP2 PRDX5 IGFBP6 RPN2 R3HDM2 KAT7 RPS6KA1 INAVA LRRC42 RPS6KA4 RBM15 CELF1 AP2A2 POLD4 TMEM101 CUTA NCAPH2 AP3S1 SSR2 NOB1 GTF2H2C EIF4A2 ATG16L1 TIMM10B CNOT6 PXMP2 ARHGEF18 GABARAP UBXN1 HSPE1 DNMBP PLD3 YPEL5 DPP8 TMED10 SLC25A23 NISCH ZNF76 PTGES2 TPCN1 FBXO44 PLPBP H2BC26 H4C2 CLNS1A FAM162A SDC3 ZBTB43 HSF1 LIMA1 MAPK1 ESPN FUBP1 NEU1 CTSZ TPST1 POLD1 PAIP1 PSEN1 AHI1 DHX8 OTUB1 ETFA CARHSP1 BPTF OXA1L MGRN1 UBA1 HDAC5 CACNB3 DMPK MSL1 GSK3A ARCN1 UBXN7 SRSF5 FYRD1 MXI1 DPY19L1 WDR7 PPP1R16A ILK CTDSPL2 XPO5 LARP4B NME1-NME2 ATL2 HINT1 SKA2 OLFM1 PPP1R2 ANXA5 PFDN1 RPS12 GPAT4 TAF5L ARHGEF7 RAB10 ID3 RPF1 NDUFV2 GGT7 EMC2 OPTN PER2 REXO4 TERF2 NME3 GULP1 ALDH3A2 GLOD4 COX6B1 C19orf25 ATG13 NBAS POLR2J ERBB2 MLF1 FCF1 KSR1 H2AC20 PDHX MORF4L1 BRI3 MADD PNKD PANK2 RAB11B CNPY3 PRELID3B GPAA1 CREB1 TIMP1 PGAM4 MTMR3 FAM53C TNKS CIPC RCN1 ATP5ME FEM1C GRPEL2 ZSCAN30 DVL2 MELTF PIAS3 DNAJB4 CCDC12 GSTCD BLOC1S2 NUP85 HLA-E KLHL11 TCEAL8 FEM1B SAP30BP CIAO2A PIK3CB SERINC3 ZDHHC9 SLC8B1 CHMP1A NCBP3 CLIP1 C19orf33 CHMP7 GGNBP2 MRPS24 NELFE TALDO1 RAB6A RELA NBR1 GEM CADM4 PCGF5 POLD2 SNORC PACSIN2 RALGDS SF3A3 CCNK SYT7 TNFRSF18 EIF3F MSH2 TUFT1 RALY GTF2F1 KANK3 ZNF787 RSRC2 ATP5MC2 GATD1 ZDHHC3 H2BC14 PSMB4 SIVA1 MSANTD3 HSD17B12 ATP5MK WDR54 CDCA5 B4GALT1 F2RL1 DPP3 GCSH PICK1 BOLA3 PLEKHG2 YTHDF2 MANF SLC25A39 EMP1 ARHGAP26 LAMP2 PRNP SIPA1 CCDC9 PGPEP1 TPST2 TRIR PEDS1 SH3GL1 DDIT3 CCSAP SPSB3 FSD1 CSNK2B PSMA5 IRF1 R3HDM1 PPP6R1 ABHD17C STK3 MRPL33 NOL3 PITRM1 GMNN PAF1 SLX1B ROMO1 BECN1 MDM2 EFR3A EIF4G3 SERINC5 HAS3 MXD3 COPS2 AREG RUVBL2 TAF1 THOC3 COX6A1 SEC61B PGAM5 RNF166 EFNA3 MYORG SH3BP4 IMMT DDOST PGAM1 IFI27 COX6C MAP1B RASSF1 POLR2H KIFC1 H2AC25 ATP5MJ LAMC1 FASTKD4 ATAD2 POLR2L E2F4 PLEKHM2 NASP STK4 KRTCAP2 POLM NPC2 LRRFIP1 NAA35 DMAC2 LGMN DHTKD1 SLMAP TNFAIP1 RPL36A-HNRNPH2 CNPPD1 MIDEAS PRDX2 MAT2B LTBP4 TMEM33 ATAD3A RBPJ PLOD3 MRGBP SPATS2L CCDC124 ARLN RING1 ERMP1 ZNF83 TMEM256 NAA10 LPCAT1 PALS1 CPT1A SELENON FIS1 SSBP1 CKAP5 FBXO31 COL9A3 SRSF10 CNOT7 NR2F2 GTF3C5 UHMK1 HES4 YOD1 SMCO4 DAPK3 FURIN TRAPPC8

Column: 41392_2022_905_MOESM15_ESM.xlsx-shA1_72hvsshA1_0h_A5SS-GeneID
Caption: 5’ ss exon (A5E), mutually exclusive exons (MXE), and retained intron (RI) (Supplementary Fig. S**2**)  Supplementary Table 2 RNAXXXseq
Genes (1931): SLC8B1 IRAK4 NAA16 AIF1L DUS3L KIAA0586 CENPW CDC42SE1 BLVRB MLKL RDH13 PBK SLC12A4 ZNF707 PSMC3 ERBIN NELFCD ZSCAN9 TUBGCP4 ROGDI PHKG2 CSPP1 LRCH3 NME6 SNRNP70 RNF185 TJAP1 BACC1 IFI44L MIA2 SLC37A4 DBNDD2 FAAP100 SEC14L1 NSUN4 ZNF664 IFI35 SCO1 KAT6B RBBP5 RABL2B ENY2 ZNF544 FCSK FNTA CYBC1 ZSCAN5A PPIF DHPS CNTNAP3 EPB41L3 TSC1 ZWINT CAPN2 SCN9A FGFR1 HNRNPLL ELMOD3 PPA2 GLOD4 VPS28 IQCB1 RPS6KA4 CNOT6 BLTP1 PPM1M GYG1 AKR1C2 KHSRP CALD1 GDAP1 PDZD4 BSCL2 KAT2A BTN2A2 ST6GALNAC6 DNAJC16 TIA1 BRWD3 DDX5 NOC2L VCF2 ATP11B HNRNPA1 KLHDC4 KMT2A HDAC7 DHX58 RLIG1 TSPAN17 ADAM11 SSBP4 VDR FAM149B1 ELAC2 ASAH1 KIAA1191 CENPN NCOR2 BRPF1 DPP7 ING5 ZNF276 N4BP2L2 HEY1 GCFC2 RCHY1 NAA38 SCAMP3 STX16 KDM2A EIF3F SFXN2 MAP4K4 NIT2 FBXL12 TSEN15 ARHGEF40 OSBPL1A HIPK1 COPS5 PEX19 WDR18 CLIP4 ARHGAP27 NEMP1 VCPKMT CTSL IMPDH1 MCRIP2 CHD3 PRPF31 ATAD2B MALT1 PLEC RELL2 TATDN1 SCRN2 FKBP10 PYROXD2 TMEM161A CPS1 PHLDB1 RPUSD1 WDR41 RALGDS GORASP2 MZF1 SUMO3 CCDC191 COA1 RNF146 SPATA20 NARF COP1 COX7C SLC36A4 LETMD1 ASCC2 GEMIN8 RPS12 TRIM67 SLC29A1 HSPA9 SUV39H2 BABAM1 CGRRF1 GEMIN2 SVIL GALE TMEM161B TANGO2 PLPPR2 ASPSCR1 BRCA1 FECH SMPD1 EYA4 CDV3 SPEG NOB1 ADGRV1 SERPINB8 FXR2 GNL3 DLG4 TRIO MRPL55 PLK4 U2SURP SLIRP RPL41 RAD50 NPHP3 HERC1 ANKRD12 GADD45B MRPS23 KIFC3 TOM1 RAD9A MRPS2 METTL4 CORO1A ADAM15 ZNF598 SLC29A3 ACSF2 MTERF1 NDUFV1 GCDH TCF7L2 TECR KLC1 RWDD2B SMC6 XPNPEP1 CERT1 MBD5 SRSF2 C18orf54 GALNT16 SASH1 SURF2 NPL ANKRD42 EARS2 LTBP2 TMEM218 ASB9 RALGPS1 DENND4A TRNT1 KIF21A FANCA AZIN2 CKB ATG2A AQR PPP2R2C DVL3 FKRP ECI1 ADARB1 ADSL SGO1 BCL9 SSR2 MOGS RPL10A BCLAF3 APRT HUWE1 NDUFV2 CASP3 FIBP CCDC136 TSPAN4 ZNF559 DLG2 MRNIP TTLL3 ADISSP CWC25 POLR3C EEF1A1 HSF4 MEN1 EIF4B EXOG VRK3 POLR2F HSCB NT5C SNRPD3 TBL2 CIRBP TMTC3 ATXN3 MPRIP OCIAD1 SNX17 SEMA3B FBXL2 RPP25L IVD CHD8 CSGALNACT1 GARNL3 NR1H2 ITPRID2 PARD3 ZNF384 ZNF148 UBE2D4 CHMP1A BRD9 DIMT1 KIF2A NCDN UTP4 SUPT7L ATXN2L AMZ2 CLN8 KANK2 ATG4D ATP5MG CERS5 IFT81 ST3GAL4 PIGH ZMYND8 PARK7 PLXNB2 TEDC1 PACS2 DCAF11 LPIN3 GTF3C1 ISY1 MSTO1 IFI44 ANXA2 CPNE1 PCGF2 WDR31 USP19 PNISR PRDX1 ELOVL1 KCNK2 COQ6 NMRAL1 RPL13 PMFBP1 HNRNPM ITFG1 KAT6A SPG7 VARS2 REX1BD IDH3A NUP98 TPP1 NCSTN SSNA1 PEA15 THOC6 RPL12 CLDN12 RAD51AP1 FAM227A PVR PARP9 NT5C3B CHID1 SLC11A2 ALG3 SYTL2 CDK16 TMEM9 INTS2 XPO1 RMP64 MKNK1 NOSIP MED12 NAE1 FASTK HAUS5 SLTM RECQL NPHP1 BACE2 GDA PQBP1 CLCN5 NME4 RPS16 TRAPPC6A KCTD9 ACTL6A PAXX PPP2R2D TECPR1 CPT2 GSS IMPDH2 COG4 EXO1 HMGA1 ITGB1 EZH2 AUTS2 PTPRE TCTN1 CAMK2G PLEKHH3 REPS1 QARS1 PPP1R7 RNASET2 KDM5D RPS3A SIGMAR1 NETO2 RPS8 XPOT DPH1 APEH PIP5KL1 PTPRU C12orf57 CDK7 TOP3A SLC39A13 TMEM175 CABYR AFG2B MED22 EXOSC1 STAT3 CENPK TMTC4 FAM219B NFS1 POLR2I SEMA4G LYN PTMA MYO10 ARL6IP4 SELENBP1 RDH11 CASP8AP2 PASK TROAP VEGFA FIGNL1 PIN1 PIH1D1 FBXW5 SUCLG1 ABR FLOT1 PROSER3 NUDT12 HDAC10 RAB15 GORASP1 CEP295 DBNL QTRT2 INPP4A KCTD18 CYP4F3 B4GALT3 AACS EWSR1 PCID2 ZNF230 SELENOF CCNT2 CPSF7 XRRA1 ERBB2 INPP5K CCDC14 ETFRF1 SCAPER TTPAL CACTIN HSF1 HUS1 UBE2T ARIH2 CTNNB1 RSKR CSAD UFSP2 QTRT1 CCDC24 BAZ2A P4HA2 PCBP3 CLSTN1 AKR1B10 TM7SF2 CYB561A3 DCTN2 YY1AP1 SND1 BPTF MGAT4B TMBIM4 SAT2 IKBKB GPR107 SLC25A19 NADSYN1 COMMD6 RPL21 ACSF3 NELFE ZFAND1 CXXC1 RAB34 EVPL BZW1 EXOSC10 GPN3 NDUFAF7 CD46 MARF1 FBXL3 NPIPA1 TVP23B SRSF7 ELMO2 HEXD ZC3H14 RPS2 HPS5 NDUFA3 ZNG1F CRK CTSD ANKRD29 ZC3H11A RACK1 ACAA1 SNX11 VAMP7 EXOC3 HLCS SHPRH DUS1L UFD1 PTK2 LCMT1 BCL2L1 SERGEF ZNF621 PYROXD1 POR NFIB INTS6L WDR83 ABTB1 MADD SELENOH ST3GAL3 FMNL1 DALRD3 ZNF37A TOX4 AGER POLD3 TAX1BP1 WNK1 SYMPK PTPN4 DNASE1 PEX5 CCDC159 STAT6 CHD9 BCR ARHGDIA PANK2 XBP1 CCDC7 CYREN RNF145 MMS19 RPUSD3 SLX9 AP3S2 DCUN1D4 RNF170 ZC3HAV1 MGME1 PPIE MAGIX RNF220 ATG4C TTF2 AFAP1L2 EMP3 NPEPPS DLGAP4 NLE1 MYD88 TRAPPC14 POLR2J3 NOL3 ANKDD1A CEP162 SPP1 ALG1 CPEB3 UBE2H CCDC57 MLX TARBP2 WWC2 GNPAT SMARCE1 DMAC2L SLU7 PPP4R3A EDA MIGA2 DENND5A NLRC5 ASL SLC12A7 UBE2Z PPP6R3 RPLP0 KIZ USP21 USP43 MDH2 MTRR NRP1 PYCR1 TRIT1 OSBPL2 ZNF302 SEC23B WDR73 PSMC6 NLN FTSJ3 MGLL TGFBI NCKIPSD ELP5 ZNF695 AKR1A1 TAF15 TFPI2 DEDD2 ZNF528 MORN2 MRPL11 AFTPH CIC CANX SETDB1 RHOC STX4 TBCK UBQLN1 UPF1 NR3C1 NXPE3 MAN1B1 RIOK3 NEK6 USP37 MRRF CEP131 RNF31 ACAA2 PNKP FLOT2 POLD1 TTC19 TSTD2 OSBPL5 METTL26 PHC1 SLC33A1 HEXA ADPRM PARP14 RSRP1 GOLGA3 PAQR6 ERCC3 TBCD NAP1L1 UBR3 DVL2 ANXA5 WBP1 RFNG TMEM245 UNKL DGLUCY RAD51C ATP6AP1 RPS3 ANAPC11 ATP5F1A ADGRG2 NOP56 ZNF229 HAX1 ZSWIM8 MAP3K12 USP32 PLPP5 OSBPL9 PRC1 CCNQ TSPAN31 ATP5MC1 LOC102724594 RNF167 TMEM128 UTY EMC1 EGFLAM AMDHD2 PSMA6 MRTFB RCAN3 IFI6 SMARCB1 MGST1 SYVN1 CEP83 ZNF558 YDJC UBE3B PPARGC1A CARD8 FAT1 FAM185A RANBP3 KDM5B INTS1 CS RAN MBD1 RPL30 TMEM230 BTAF1 DECR2 ZNF552 DECR1 ATXN2 DDX51 NTMT1 EIF3K PTPN13 CENPC RCN1 TAFAZZIN CDAN1 RPL10 MAPK8IP3 RNF214 BACE1 MRPL21 NRG4 TAF1D RPS6KB2 MFSD11 ENSA ALDH16A1 CTC1 TACC1 SLC25A1 CALCOCO2 UBL5 GMIP ENTR1 SH2D3A RPS25 IDUA TMEM134 CERS2 ABCA5 PHF5A PIGN CDK5RAP2 SDR39U1 PUS7 NDUFS5 HNRNPC AKAP8L LRRCC1 WDR3 PKM SPIDR ARPC1B KMT2D GABPB1 NRBP2 BUD23 MORC2 ZNF33A CASP8 SH3D19 NUP42 RPS15A RPSA HDLBP CEP164 PITRM1 FGFR4 FBXO3 DBF4 POP5 PES1 ZNF195 CHD4 ERCC8 OPN3 NRP2 GPR162 FAHD2B ASAP3 FAM193B CAPS2 PCSK7 R3HDM1 NIT1 ECSIT CLK4 NSMCE2 CCNL1 PSMD4 DDX19A FADS3 USP5 ATG16L1 ERC1 PRMT1 LARP7 ECT2 RPE TPRKB ZNF692 PCBP4 ZNF821 CSNK1G2 MPV17 CBLB GSTK1 SNRPA TSN LIN37 PREB MFF ZNF610 COL16A1 EIF6 UBXN8 SRSF5 TMEM147 RNPEP MAPRE3 ENTPD4 TMEM177 ELP6 ZNF35 POGLUT1 PSMD11 NUBP2 DIS3L2 NUDT1 UFM1 WDR90 IQCJ-SCHIP1 CASP7 SS18L1 FERMT1 PPIA RSRC2 THOP1 CDK20 FDXR MPP2 ZSCAN25 TTC1 MYL6B ZNF649 GMPPA ZNF652 DNAH14 DCXR NUB1 ZBED11 HAGHL ALG6 SLC22A17 LRSAM1 ZHX3 NOL8 CLTC CDKN2AIP C5orf22 MLXIPL CTDSP2 TESC SH3RF2 IGFN1 TFRC CENPX NCEH1 SEC11C EIF3L TADA2A AKTIP RSRC1 INTS14 MID1 PLEKHH2 ADAMTS6 IMP4 MAEA MRE11 PCMT1 HMGN1 SERF2 STK11IP ACTR6 ZFAND4 CAST SNRPN PLAU AURKB SPACA6 ODF2 PCM1 PRDM10 SMARCD2 TYW5 CACNA1F SMG7 COMMD2 AREL1 SRRT USP34 APTX HDHD2 ZFYVE27 TRIM16 USP48 RMND1 BCL2L11 CLPX BCS1L SEC61G UBE2V1 AOC2 FLNB IDH3B ARHGAP4 MYCBP2 MARS1 EIF2D COPS3 THAP5 DDX54 CARS1 RPS6KL1 NAT9 TRAPPC6B EVA1C ABCD4 PSMA7 PAX6 DNAJC17 DEF8 ALKBH6 DPP3 ARHGAP19 IMPA2 ABCG1 PTGS1 CENPT SORBS2 NEK11 IFI27L1 ABCB8 RB1CC1 DAG1 MPI EFR3A MTA1 TMEM79 SLC52A2 AMPD2 ENGASE STUB1 ALG9 SLC26A6 PSME3 KRIT1 RBIS TVP23C-CDRT4 PUDP SLC41A3 RNF13 CLN3 CDC37 SAMD9L CNBP ASIC1 PIDD1 HSD3B7 BIRC6 NF2 DDX56 TMF1 TFG ZGPAT GMPR2 DHX40 ZNF232 CAMK2D GCNT2 CCNDBP1 ANKHD1 ADGRB2 MTO1 PLCD4 FANCI MYL6 PLOD3 WIPF2 LAMTOR4 TTC23 RNF25 DNHD1 TNFRSF10B PLEKHM2 MDM2 GSAP GUK1 METTL23 SHMT2 SLC25A37 ERAL1 PUM1 CREB3L4 RPL3 SRRM1 ZNF30 ZNF160 OSGEP MTCH1 PHACTR4 NAA50 IL17RC PLXNB1 TRIM7 POP4 LARP1 ZDHHC14 NTAN1 ERI2 PLK3 SCART1 CD99L2 EFTUD2 ZC3H7A CCDC66 DCTN1 TACC2 SUMF2 NDRG2 CENATAC TIMM50 RBM10 UBXN1 PTBP3 NUP50 CES2 HERPUD1 PFKM RPUSD4 NDUFS8 TEX9 NAA25 WDR46 NECAP1 ZNF266 ZNF34 MTIF2 SKP1 USP8 HTRA2 AURKA TSC2 TLE3 ANK3 COX7A2 ZNF280D PACRGL EIF4G1 SETD2 NCOA3 HACL2 ANAPC4 SLC50A1 MEF2C BDH2 PEX10 NAPA FKBP2 PLD3 COMTD1 RPL13A POT1 TM2D3 HSD17B4 WHR1 SLC2A3 LZTR1 TRIM3 UBE2N TTC31 PNPT1 MAU2 TBC1D8 USB1 HYI C19orf47 FBXL6 ZNF101 OS9 RFX5 SLC25A22 PPT1 NEURL4 PDCD6 ITGB1BP1 LNPK CRELD1 UBN1 ABHD11 FARSA HADHA SNX14 PTGES3 PKD1 MPPE1 PPP4C GRINA MRPL38 EEF1D SSX2IP CCNC ATP5PO TP53I13 MICAL2 COMMD4 SMG9 FANCL SSH3 TP53I3 GNAS PIGG EOGT ZNHIT1 GNB3 ANKRD36 POLR1A DCUN1D1 NPIPB5 CAPN10 ROBO1 PTK2B SMC4 TMEM68 CLCN2 PRPS2 MRPL52 DNAAF3 NCKAP1 BEND7 EPB41L2 ZFP90 EEF2K WIPI2 CFAP410 DNM1L FAHD2A ZNF24 RPP30 PDE4DIP CCDC32 CMTR1 EZH1 ZKSCAN8 LCLAT1 IFT56 CARD19 PARP1 BZW2 RPL7A TMEM231 UIMC1 AIRIM GPS1 ARFIP1 SOX6 C1orf35 MAPKAPK5 NHEJ1 UBE2I EPM2A CHEK2 MRPL43 MCTS1 LGALS3BP UBE4A STX10 UQCRH SLFN11 NFATC4 TALDO1 TTC8 DRG2 CLDND1 DPF1 U2AF1L4 DLG1 L3MBTL2 NGLY1 PML COCH RAP1GDS1 RALGAPA1 PPP2R2A JMJD8 MTRES1 ARID4A ILKAP PCNT OTULIN FAM91A1 ATPSCKMT CLEC16A NCK1 SPIN3 IFTAP SLC9A6 SLC4A11 BRF1 ANXA1 INPP5B TCEAL3 PHRF1 NSD3 CPEB2 C6orf136 SSBP1 ZNF410 NOLC1 ACOX1 TBCE TMCO6 BCL3 ALG11 SLCO4A1 LANCL1 ITIH4 MTRF1L P4HB IPO4 HYOU1 SGCB ATP8B3 KHDRBS1 CCDC91 BANP POLR3H PRKAG1 HDAC6 SREBF1 APBA2 EIF3M ZBTB35 TDRKH PILRB RBMS1 CIZ1 ABHD17A DNAJC19 ATAD2 CDK10 AUP1 IMMP1L HECTD4 RBCK1 KMT2C TMEM52 WDR4 CDT1 STK25 SSR3 CNOT4 RAPGEFL1 TOP3B MUTYH DEDD BRMS1 FBL PABPC4 BRD8 DMAC2 KANSL2 CLK3 PPP1R12A USF1 AQP3 CINP RMND5B RECQL4 NDUFAF6 FBXO38 CNDP2 ABCC2 TRA2A MAN2A2 CASK SLC17A9 TMEM126A TRAPPC4 FRMD6 EXOSC2 EFEMP1 TAF6 CDK5RAP3 B4GALT4 LMBRD1 KLHL17 ARHGAP22 SDHB CTIF ALDH18A1 USP54 IREB2 ZFPL1 PAXBP1 ING4 DMPK DCAF1 CHMP4A CORO7 ZNF606 DNAJC11 KPNA6 MRPS11 CHTF18 SIGIRR TXNDC17 PARP2 ZNF791 SRSF1 CEP78 COPS6 STARD3 RHOT2 CLIP2 MLH1 INPP5D CSTF1 DPH2 FOXP1 MATCAP1 CIBAR1 AP1G2 FIP1L1 RPL6 U2AF2 WRAP53 PRPF38A LRIG1 STK40 UBE3A UBAP2L POPDC3 NT5DC2 ACTR1B EOLA1 UNC45A METTL8 WDR45 TUBG1 COMMD10 AGPAT1 RCC1 NAA10 HSD17B7 TRAF4 CDK11A EIF2B5 CD151 EFHC1 EEF1G EMC4 YAP1 POFUT2 CYB561 PLXNB3 IFI16 ZNF641 BDNF WDR91 RPL19 PLRG1 RAPGEF2 FBXL19 ROBO3 C12orf43 GOLGB1 ZMYM3 RAB5IF SHKBP1 LAT2 STK36 PLD2 ZNF585B MIER1 PHB1 PECR ANAPC15 SEPTIN2 DDX46 OGFOD3 RPAIN ETF1 LIG1 DOCK5 EOLA2 DOCK7 AP5Z1 GOSR1 POMT2 SAFB2 ARHGAP11A HERPUD2 ICA1 MIB2 GOSR2 TXNDC9 EBF1 CUL7 USP9X HOOK2 LDAH LRRC49 CHLSN EML2 TRERF1 PRMT5 CNTROB ANAPC5 ADGRA3 FZR1 CCDC78 TTLL4 ANKRD13B ATF7 MERTK MCM8 ANXA4 VEZT RRP1 ERMAP MT1X PRDM4 ZC3H18 PIGA YPEL5 SMIM29 TMEM150A HMGN3 RPS19 NME3 MAPKAP1 POLR2G CNOT8 TMBIM6 DDX3X TEAD2 ADCY9 HNRNPH1 ADNP2 GLDC RSL24D1 HVCN1 CMTM4 TMEM258 CTNND1 SLC25A3 UMPS MRPL9 WWC1 TAOK3 SF1 RRM1 ZNF180 GRK2 NDUFS1 IP6K2 CTBP1 GANAB TRIM24 ALDH7A1 LIAS PELP1 IL4I1 DHRS12 THBS3 ATOSA LOC112694756 RPGR COQ8B ALMS1 ZDHHC4 ZNF527 HM13 THNSL1 HNRNPH3 ZNF596 RAB7A THOC2 GTF2H2C SERHL2 CEP170 MIGA1 PGAP2 BCAR1 SDHC DDX55 HMBS FCF1 HTT DBN1 ZNF383 MED15 C14orf93 PUS7L SLC25A35 DYNC1H1 CCHCR1 ARIH1 TNS2 PRKCSH ITPA HPS1 GGCX NFU1 NEDD1 GET1 CCDC150 BRSK1 FHIP1B SMARCD3 PPFIA1 PCNX4 ZNG1C FPGS GLTP CFL2 FXYD5 PRKRA MVD EIF3G MINK1 VCL CLASRP DVL1 ZNF561 TXNRD2 CD44 PTPN18 TBCB TRIM6 ADD1 CUL2 ALDH3B1 TCEAL1 RNF157 THRB DPM1 AKT2 NCBP3 RBM3 HECTD3 LTBP4 OGFOD2 HSPD1 UBE2J2 PKMYT1 APEX1 RNASEK IFT22 LSS JKAMP UROD PTGES2 GSTZ1 TCN2 RINT1 TMEM94 ESPL1 LONP1 LSM1 IBTK NFKBIL1 TSLIG1 CDK11B TXNRD1 NDUFA10 NFE2L2 DUS4L PAXIP1 SH2B1 E2F4 ALDH3A1 ITGA3 AP1G1 MED23 TCF3 ZNF740 CEP120 EHMT1 THOC5 LAS1L MAP3K3 TUBGCP6 ZZEF1 ZNF461 RO60 GMFB RABGGTB TCTN2 TM9SF1 COX4I1 TCF4 PAN2 LARS1 P4HTM USP7 SETD6 ZSCAN26 ARFGAP2 QTGAL ABCC3 HAUS1 KCNN4 TCIRG1 NUDT16L1 MAPK12 ZMAT2 HARS1 CLN6 OBSCN HSD17B10 ZRANB3 WDR74 MCMBP CUL4A TIMELESS ATG9A IL17RB ITPR1 STK16 MRPL24 NEBL GRHPR ESYT3 PSME1 KIF22 VPS29 SLC4A7 PRMT7 SNX15 NOAZFP RNF123 TRMT2B PHOSPHO2 RPL7L1 MYL5 CLCN6 PIMREG CUTA TRMT1 RGL3 APLP2 NT5M PRP4K CCDC88A ADAR VAMP4 SMPD4 CHCHD7 PHC3 WTAP EPS15L1 PSMA4 DNMT1 AKNA RAI14 MTF2 SMARCC2 MYO19 IRF3 WDR55 HP1BP3 PEX1 ZFAND2B STARD3NL CNOT12 TBXAS1 PSMC3IP CSPG5 PSMD9 WDR35 SPATA18 MTERF4 ZFYVE26 TMEM208 PHC2 LIN54 MPHOSPH6 YBX3 IRF2BP2 TCF25 GGA2 FAM219A CSF2RA MATR3 RNF126 GON4L RBMS2 DHX37 HADH PSEN1 CEP95 PPIH POMT1 PSME3IP1 NPRL2 GART PARP6 PRRC2C GPI DDX47 PLSCR3 HAUS4 TTC5 YIPF3 SYNGR1 MICALL2 DHX29 TIRAP RPP21 ABHD3 SEC31A CNOT1 MAP3K4 CIAO3 RAD52 MTMR2 PTCD2 PPFIBP1 TRMT6 GAA CHMP2B ARMH3 NRM NABP1 AGL OGFOD1 AKR1B1 ARF1 MAD2L2 HECTD1 PLEKHB2 GAPVD1 ACO2 PIGT MCM4 ZNF202 ACAD9 NUCB2 CD109 TWNK BLTP2 IDH3G JTB SLC35A3 ATP13A2 IMMT WDR26 YBEY RABGAP1L SCARB2 DPY30 SUN2 ARMC10 POLM POLR2E PABPC1 ZMYM5 EEF1AKMT2 TMEM106C FPGT SCN3A EHMT2 OSBPL3 MRPL42 DYNC2I1 SUOX IFT140 DAP3 GATD1 TRMT10B BAG6 VARS1 WDR19 TRRAP HMGN2 BAX IQCK ENPP2 SELENOW MBD4 GLMP AKR1C1 PHPT1 RETSAT SLC35A2 SH3TC2 FBRSL1 BIRC5 L3MBTL1 INTS11 HEMK1 TMEM33 COL27A1 IL1R1 THOC7 RPL35A NDUFB10 JPT2 TENT5A KLF7 BECN1 GPRASP3 EIF4G2 DDX17 PAK4 RPL17 GAPDH FAR1 FAABTP STARD4 DPAGT1 NCOR1 MTX1 SFSWAP ECHDC1 UBR1 ATP2C1 AP4M1 TRAPPC2 ITFG2 KBTBD2 ZNF3 SLC2A6 CHD2 RFC2 PDXK SH3YL1 GSTCD SMUG1 ALG13 SCARB1 STPG1 RFC5 CABIN1 BCAS3 TLE1 PON2 PHGDH ATAT1 PCYT2 PPP2R3C POLL GOT2 ANKZF1 KDM5C TBL3 EPGN PLIN3 STRADA UPP1 CPSF3 TSEN34 FAM114A2 HDGF NKAPD1 SPAG5 TSR1 RAP1B CPEB1 PMPCB POLR1C NECAB3 TRPM4 FASTKD4 WDR47 PHYH FAAP20 TNRC6C SLC39A11 SMARCA2 OTUD5 PLAGL1 C18orf21 ITGA7 PPP1R16A SNF8 PARL NAA60 SLC6A9 SPTAN1
